Source: Rummagene, which extracts columns of genes from supplementary tables. Genes are given as human symbols even where the study used another organism, and not in the table's order.

Genes (8): CD40 FBXL20 FCRL3 IGF1R PRKCE PSMB4 PSMD7 SDC2
Column: CAS-111-4031-s004.xlsx-Supplementary_Table_2-Unnamed_121
Caption: All data analyzed during this study are included in this published article and its **[Link]**  Table S2  Click here for additional data file

Genes (7): GMPPB PSMB5 PSMD8 SEC14L1 SP1 TRAFD1 ZBP1
Column: CAS-111-4031-s004.xlsx-Supplementary_Table_2-Unnamed_122
Caption: All data analyzed during this study are included in this published article and its **[Link]**  Table S2  Click here for additional data file

Genes (8): CLEC5A CXCL9 FBXL22 HLA-DRB1 INS PAXIP1 PSMB6 PSMD9
Column: CAS-111-4031-s004.xlsx-Supplementary_Table_2-Unnamed_123
Caption: All data analyzed during this study are included in this published article and its **[Link]**  Table S2  Click here for additional data file

Genes (8): FBXL3 GBP6 IRF9 LAG3 NAMPT NSDHL PSMB7 PSMD10
Column: CAS-111-4031-s004.xlsx-Supplementary_Table_2-Unnamed_124
Caption: All data analyzed during this study are included in this published article and its **[Link]**  Table S2  Click here for additional data file

Genes (7): FBXL4 GIMAP2 LCP2 PSMB8 PSMD11 RARS1 TNFRSF4
Column: CAS-111-4031-s004.xlsx-Supplementary_Table_2-Unnamed_125
Caption: All data analyzed during this study are included in this published article and its **[Link]**  Table S2  Click here for additional data file

Genes (7): CTSS DYNAP FBXL5 HLA-G PSMB9 PSMD12 SLC16A3
Column: CAS-111-4031-s004.xlsx-Supplementary_Table_2-Unnamed_126
Caption: All data analyzed during this study are included in this published article and its **[Link]**  Table S2  Click here for additional data file

Genes (8): FBXL7 GLRX GPAM LILRB1 MT2A PSMB10 PSMD13 TRIM62
Column: CAS-111-4031-s004.xlsx-Supplementary_Table_2-Unnamed_127
Caption: All data analyzed during this study are included in this published article and its **[Link]**  Table S2  Click here for additional data file

Genes (7): BIN2 FBXL8 PSMC1 PSME1 RIPK1 SRD5A3 ZAP70
Column: CAS-111-4031-s004.xlsx-Supplementary_Table_2-Unnamed_128
Caption: All data analyzed during this study are included in this published article and its **[Link]**  Table S2  Click here for additional data file

Genes (8): CRH CRIPTO FBXO10 GMFG KLRK1 PSMC2 PSME2 SDC3
Column: CAS-111-4031-s004.xlsx-Supplementary_Table_2-Unnamed_129
Caption: All data analyzed during this study are included in this published article and its **[Link]**  Table S2  Click here for additional data file

Genes (8): FBXO15 HDLBP PSMA6 PSMC3 SLAMF8 SPC25 UPP1 ZNF304
Column: CAS-111-4031-s004.xlsx-Supplementary_Table_2-Unnamed_130
Caption: All data analyzed during this study are included in this published article and its **[Link]**  Table S2  Click here for additional data file

Genes (8): COL5A1 FBXO17 GPSM3 INSR PSMB2 PSMC4 RPL13A TAOK1
Column: CAS-111-4031-s004.xlsx-Supplementary_Table_2-Unnamed_131
Caption: All data analyzed during this study are included in this published article and its **[Link]**  Table S2  Click here for additional data file

Genes (8): CLDN9 FBXO2 FGF7 IFNGR1 POLD4 PSMC5 SLAMF7 TDRD7
Column: CAS-111-4031-s004.xlsx-Supplementary_Table_2-Unnamed_132
Caption: All data analyzed during this study are included in this published article and its **[Link]**  Table S2  Click here for additional data file

Genes (8): FBXO21 HIF1A ITGB7 PSMC6 RAD21 TFF3 TRIM21 ZP3
Column: CAS-111-4031-s004.xlsx-Supplementary_Table_2-Unnamed_133
Caption: All data analyzed during this study are included in this published article and its **[Link]**  Table S2  Click here for additional data file

Genes (8): EIF4E3 FBXO22 HLA-DMA MICA PGGT1B PSMD1 RANBP2 STC1
Column: CAS-111-4031-s004.xlsx-Supplementary_Table_2-Unnamed_134
Caption: All data analyzed during this study are included in this published article and its **[Link]**  Table S2  Click here for additional data file

Genes (8): FBXO27 KIF20A MAPK1 PSMD2 RANGAP1 SCIMP TTLL12 VAMP8
Column: CAS-111-4031-s004.xlsx-Supplementary_Table_2-Unnamed_135
Caption: All data analyzed during this study are included in this published article and its **[Link]**  Table S2  Click here for additional data file

Genes (8): CD79B FBXO30 GYS2 MVD PFKP PSMD3 RB1 UBD
Column: CAS-111-4031-s004.xlsx-Supplementary_Table_2-Unnamed_136
Caption: All data analyzed during this study are included in this published article and its **[Link]**  Table S2  Click here for additional data file

Genes (8): CCL4 CD38 FBXO31 GHRH PSMD4 RFC2 SLC37A4 TRIM29
Column: CAS-111-4031-s004.xlsx-Supplementary_Table_2-Unnamed_137
Caption: All data analyzed during this study are included in this published article and its **[Link]**  Table S2  Click here for additional data file

Genes (8): EP300 FBXO32 LHPP NCF4 PSMD5 RFC3 VIP ZBP1
Column: CAS-111-4031-s004.xlsx-Supplementary_Table_2-Unnamed_138
Caption: All data analyzed during this study are included in this published article and its **[Link]**  Table S2  Click here for additional data file

Genes (8): BANK1 FBXO4 FOXP3 IL18 PSMD7 PTH RFC4 SDHC
Column: CAS-111-4031-s004.xlsx-Supplementary_Table_2-Unnamed_139
Caption: All data analyzed during this study are included in this published article and its **[Link]**  Table S2  Click here for additional data file

Genes (8): C5AR1 FBXO40 GPR65 LRP8 NASP PSMD8 RFC5 TOR1B
Column: CAS-111-4031-s004.xlsx-Supplementary_Table_2-Unnamed_140
Caption: All data analyzed during this study are included in this published article and its **[Link]**  Table S2  Click here for additional data file

Genes (8): AURKA CRLF1 FBXO41 GRAP2 PSMD9 PSMF1 RBCK1 RPA1
Column: CAS-111-4031-s004.xlsx-Supplementary_Table_2-Unnamed_141
Caption: All data analyzed during this study are included in this published article and its **[Link]**  Table S2  Click here for additional data file

Genes (8): B3GNT3 FBXO44 GCNT2 PDE4B PSMB10 PVRIG RPA2 SMURF1
Column: CAS-111-4031-s004.xlsx-Supplementary_Table_2-Unnamed_142
Caption: All data analyzed during this study are included in this published article and its **[Link]**  Table S2  Click here for additional data file

Genes (8): FBXO6 IFI27 ISG20 LYZ MVP PRL PSMD10 RPA3
Column: CAS-111-4031-s004.xlsx-Supplementary_Table_2-Unnamed_143
Caption: All data analyzed during this study are included in this published article and its **[Link]**  Table S2  Click here for additional data file

Genes (8): FBXO7 IL7 LDHC PLA2G2D PSMD11 PVR RPS27 RPTOR
Column: CAS-111-4031-s004.xlsx-Supplementary_Table_2-Unnamed_144
Caption: All data analyzed during this study are included in this published article and its **[Link]**  Table S2  Click here for additional data file

Genes (8): ARPP19 BPGM CHTOP FBXO9 GIMAP1 INS PSMD12 RPS27A
Column: CAS-111-4031-s004.xlsx-Supplementary_Table_2-Unnamed_145
Caption: All data analyzed during this study are included in this published article and its **[Link]**  Table S2  Click here for additional data file

Genes (8): CENPA CLIP1 CMTR1 FBXW10 FGF3 PSMD13 SIGLEC14 TIFAB
Column: CAS-111-4031-s004.xlsx-Supplementary_Table_2-Unnamed_146
Caption: All data analyzed during this study are included in this published article and its **[Link]**  Table S2  Click here for additional data file

Genes (8): AUTS2 CD28 FBXW11 HDAC2 HOMER1 PSME1 RAB11FIP2 SEC13
Column: CAS-111-4031-s004.xlsx-Supplementary_Table_2-Unnamed_147
Caption: All data analyzed during this study are included in this published article and its **[Link]**  Table S2  Click here for additional data file

Genes (6): B2M BIK CENPK FBXW12 PSME2 SIRPG
Column: CAS-111-4031-s004.xlsx-Supplementary_Table_2-Unnamed_148
Caption: All data analyzed during this study are included in this published article and its **[Link]**  Table S2  Click here for additional data file

Genes (7): CCR2 CYB5A FBXW2 GORASP1 JCAD RIPK2 RNF4
Column: CAS-111-4031-s004.xlsx-Supplementary_Table_2-Unnamed_149
Caption: All data analyzed during this study are included in this published article and its **[Link]**  Table S2  Click here for additional data file

Genes (7): CD69 CENPH FBXW4 HAX1 RNASEL RNF6 SERPINF2
Column: CAS-111-4031-s004.xlsx-Supplementary_Table_2-Unnamed_150
Caption: All data analyzed during this study are included in this published article and its **[Link]**  Table S2  Click here for additional data file

Genes (8): BUB1 COG2 DOCK8 FBXW5 H2BC11 MYD88 PRAMEF25 RPS27A
Column: CAS-111-4031-s004.xlsx-Supplementary_Table_2-Unnamed_151
Caption: All data analyzed during this study are included in this published article and its **[Link]**  Table S2  Click here for additional data file

Genes (8): BUB1B FBXW7 HCK HLA-DQA1 IL13RA1 NCR1 PSMA2 RNF123
Column: CAS-111-4031-s004.xlsx-Supplementary_Table_2-Unnamed_152
Caption: All data analyzed during this study are included in this published article and its **[Link]**  Table S2  Click here for additional data file

Genes (7): DOK2 FBXW8 NOL3 PIM1 PPARD TLR8 UBE2O
Column: CAS-111-4031-s004.xlsx-Supplementary_Table_2-Unnamed_153
Caption: All data analyzed during this study are included in this published article and its **[Link]**  Table S2  Click here for additional data file

Genes (7): CLDN3 DTX3L FBXW9 FGF4 LPXN NOD1 SEC13
Column: CAS-111-4031-s004.xlsx-Supplementary_Table_2-Unnamed_154
Caption: All data analyzed during this study are included in this published article and its **[Link]**  Table S2  Click here for additional data file

Genes (8): AGRN ARNT2 BLMH CFH FCGR1A FGD2 S100A14 UBA52
Column: CAS-111-4031-s004.xlsx-Supplementary_Table_2-Unnamed_155
Caption: All data analyzed during this study are included in this published article and its **[Link]**  Table S2  Click here for additional data file

Genes (7): CCL13 CLN6 HAVCR2 PJA1 TAPBP TNFSF4 XPO1
Column: CAS-111-4031-s004.xlsx-Supplementary_Table_2-Unnamed_156
Caption: All data analyzed during this study are included in this published article and its **[Link]**  Table S2  Click here for additional data file

Genes (8): ADAMDEC1 ATF3 FZR1 LILRA2 MIS12 RNF25 SLC25A28 TXN
Column: CAS-111-4031-s004.xlsx-Supplementary_Table_2-Unnamed_157
Caption: All data analyzed during this study are included in this published article and its **[Link]**  Table S2  Click here for additional data file

Genes (7): CENPM FCGR2B GAN HNRNPU PAM PIK3CG PTPN1
Column: CAS-111-4031-s004.xlsx-Supplementary_Table_2-Unnamed_158
Caption: All data analyzed during this study are included in this published article and its **[Link]**  Table S2  Click here for additional data file

Genes (7): CAPN5 DEFB106A HACE1 NUP37 PRKCB TNFAIP3 VTCN1
Column: CAS-111-4031-s004.xlsx-Supplementary_Table_2-Unnamed_159
Caption: All data analyzed during this study are included in this published article and its **[Link]**  Table S2  Click here for additional data file

Genes (7): APOL3 CENPO DEFB106B HECTD1 LBH PKP2 SSPN
Column: CAS-111-4031-s004.xlsx-Supplementary_Table_2-Unnamed_160
Caption: All data analyzed during this study are included in this published article and its **[Link]**  Table S2  Click here for additional data file

Genes (8): ABCB6 ANAPC1 CD180 CENPU EVI2A HECTD2 NUP93 TCIRG1
Column: CAS-111-4031-s004.xlsx-Supplementary_Table_2-Unnamed_161
Caption: All data analyzed during this study are included in this published article and its **[Link]**  Table S2  Click here for additional data file

Genes (8): DCN HECTD3 MTHFD2 NUP85 PARP9 PARVG SIRT6 SMURF2
Column: CAS-111-4031-s004.xlsx-Supplementary_Table_2-Unnamed_162
Caption: All data analyzed during this study are included in this published article and its **[Link]**  Table S2  Click here for additional data file

Genes (7): APOBEC3A CDKN1A DSN1 GMPPA HECW2 IL7 LILRB4
Column: CAS-111-4031-s004.xlsx-Supplementary_Table_2-Unnamed_163
Caption: All data analyzed during this study are included in this published article and its **[Link]**  Table S2  Click here for additional data file

Genes (8): BPNT1 CENPT FERMT3 HERC1 HSP90B1 IRF4 SKP1 TLR4
Column: CAS-111-4031-s004.xlsx-Supplementary_Table_2-Unnamed_164
Caption: All data analyzed during this study are included in this published article and its **[Link]**  Table S2  Click here for additional data file

Genes (8): ANG B9D2 CD81 CGAS HERC2 NFKB1 RNASE6 SKP2
Column: CAS-111-4031-s004.xlsx-Supplementary_Table_2-Unnamed_165
Caption: All data analyzed during this study are included in this published article and its **[Link]**  Table S2  Click here for additional data file

Genes (8): BATF2 CYTH4 FOXJ2 GPR87 HERC3 NDEL1 UBE2Z VIM
Column: CAS-111-4031-s004.xlsx-Supplementary_Table_2-Unnamed_166
Caption: All data analyzed during this study are included in this published article and its **[Link]**  Table S2  Click here for additional data file

Genes (8): C1QA CDT1 GAL3ST1 HERC4 HLA-B HLA-DQA1 MARCHF7 TRIM21
Column: CAS-111-4031-s004.xlsx-Supplementary_Table_2-Unnamed_167
Caption: All data analyzed during this study are included in this published article and its **[Link]**  Table S2  Click here for additional data file

Genes (7): ALDH7A1 HERC5 HLA-DRA LATS2 SEH1L SOX8 TAP1
Column: CAS-111-4031-s004.xlsx-Supplementary_Table_2-Unnamed_168
Caption: All data analyzed during this study are included in this published article and its **[Link]**  Table S2  Click here for additional data file

Genes (8): HCK HERC6 HLA-E IRF5 KIF18A NT5E TAP2 TASL
Column: CAS-111-4031-s004.xlsx-Supplementary_Table_2-Unnamed_169
Caption: All data analyzed during this study are included in this published article and its **[Link]**  Table S2  Click here for additional data file

Genes (7): CFH ELOC F2R IDH1 IKZF1 SLAMF7 SMC1A
Column: CAS-111-4031-s004.xlsx-Supplementary_Table_2-Unnamed_170
Caption: All data analyzed during this study are included in this published article and its **[Link]**  Table S2  Click here for additional data file

Genes (7): ARHGDIB CD300E CDC7 ELOB F3 ISOC1 PYGL
Column: CAS-111-4031-s004.xlsx-Supplementary_Table_2-Unnamed_171
Caption: All data analyzed during this study are included in this published article and its **[Link]**  Table S2  Click here for additional data file

Genes (7): CALHM6 CDC45 NDUFV3 OSM P2RY14 TPP2 VPS26B
Column: CAS-111-4031-s004.xlsx-Supplementary_Table_2-Unnamed_172
Caption: All data analyzed during this study are included in this published article and its **[Link]**  Table S2  Click here for additional data file

Genes (6): CLNK FAM78A IL2 NDST3 NUF2 STAT3
Column: CAS-111-4031-s004.xlsx-Supplementary_Table_2-Unnamed_173
Caption: All data analyzed during this study are included in this published article and its **[Link]**  Table S2  Click here for additional data file

Genes (6): DEFB128 MAD1L1 NCOA3 PLEK PPP2CB PTAFR
Column: CAS-111-4031-s004.xlsx-Supplementary_Table_2-Unnamed_174
Caption: All data analyzed during this study are included in this published article and its **[Link]**  Table S2  Click here for additional data file

Genes (7): ADRA1D DEFB132 GINS4 HLA-A LILRB2 PSMC4 UBA52
Column: CAS-111-4031-s004.xlsx-Supplementary_Table_2-Unnamed_175
Caption: All data analyzed during this study are included in this published article and its **[Link]**  Table S2  Click here for additional data file

Genes (7): CFLAR HLA-DRB1 IFI30 IL6 MCM8 TPBG UBA1
Column: CAS-111-4031-s004.xlsx-Supplementary_Table_2-Unnamed_176
Caption: All data analyzed during this study are included in this published article and its **[Link]**  Table S2  Click here for additional data file

Genes (7): GZMA HFE KIF2B NRP1 TGFBI TNFRSF9 UBA7
Column: CAS-111-4031-s004.xlsx-Supplementary_Table_2-Unnamed_177
Caption: All data analyzed during this study are included in this published article and its **[Link]**  Table S2  Click here for additional data file

Genes (7): C16orf54 CCNA2 GALK2 HLA-B IFNAR2 MEIS2 UBE2A
Column: CAS-111-4031-s004.xlsx-Supplementary_Table_2-Unnamed_178
Caption: All data analyzed during this study are included in this published article and its **[Link]**  Table S2  Click here for additional data file

Genes (7): CCNA1 CD74 CTH GZMM IFNK PTGS2 UBE2B
Column: CAS-111-4031-s004.xlsx-Supplementary_Table_2-Unnamed_179
Caption: All data analyzed during this study are included in this published article and its **[Link]**  Table S2  Click here for additional data file

Genes (6): KIF2A KLRC4 PLA2G1B RAPGEF6 SMC3 UBE2D1
Column: CAS-111-4031-s004.xlsx-Supplementary_Table_2-Unnamed_180
Caption: All data analyzed during this study are included in this published article and its **[Link]**  Table S2  Click here for additional data file

Genes (5): CACNA1H CASP4 CENPL TERT UBE2D2
Column: CAS-111-4031-s004.xlsx-Supplementary_Table_2-Unnamed_181
Caption: All data analyzed during this study are included in this published article and its **[Link]**  Table S2  Click here for additional data file

Genes (6): ANKZF1 ANXA1 FAS IL18RAP UBE2D3 ZW10
Column: CAS-111-4031-s004.xlsx-Supplementary_Table_2-Unnamed_182
Caption: All data analyzed during this study are included in this published article and its **[Link]**  Table S2  Click here for additional data file

Genes (6): ADGRG5 ADM BUB3 OGFR SAP30 UBE2E1
Column: CAS-111-4031-s004.xlsx-Supplementary_Table_2-Unnamed_183
Caption: All data analyzed during this study are included in this published article and its **[Link]**  Table S2  Click here for additional data file

Genes (6): ARL4A AURKB ITGB1BP1 RBCK1 SLC7A7 UBE2E2
Column: CAS-111-4031-s004.xlsx-Supplementary_Table_2-Unnamed_184
Caption: All data analyzed during this study are included in this published article and its **[Link]**  Table S2  Click here for additional data file

Genes (6): ELF3 NCK1 PSMF1 SRI TFEC UBE2G1
Column: CAS-111-4031-s004.xlsx-Supplementary_Table_2-Unnamed_185
Caption: All data analyzed during this study are included in this published article and its **[Link]**  Table S2  Click here for additional data file

Genes (7): CCL4 KIF23 LYSMD2 RPE SLC25A33 TNFRSF1B UBE2G2
Column: CAS-111-4031-s004.xlsx-Supplementary_Table_2-Unnamed_186
Caption: All data analyzed during this study are included in this published article and its **[Link]**  Table S2  Click here for additional data file

Genes (6): B4GALT4 CD14 CSF2RB KIF20B KNTC1 UBE2H
Column: CAS-111-4031-s004.xlsx-Supplementary_Table_2-Unnamed_187
Caption: All data analyzed during this study are included in this published article and its **[Link]**  Table S2  Click here for additional data file

Genes (7): ANKRD17 CD24 CKAP5 DEPDC1 PTPN7 ST3GAL5 UBE2L3
Column: CAS-111-4031-s004.xlsx-Supplementary_Table_2-Unnamed_188
Caption: All data analyzed during this study are included in this published article and its **[Link]**  Table S2  Click here for additional data file

Genes (7): C1R GINS1 JAML PTEN RRAGD TLR4 UBE2N
Column: CAS-111-4031-s004.xlsx-Supplementary_Table_2-Unnamed_189
Caption: All data analyzed during this study are included in this published article and its **[Link]**  Table S2  Click here for additional data file

Genes (6): CASP3 CXCR2 IER3 KLRD1 PSMD6 UBE2V2
Column: CAS-111-4031-s004.xlsx-Supplementary_Table_2-Unnamed_190
Caption: All data analyzed during this study are included in this published article and its **[Link]**  Table S2  Click here for additional data file

Genes (6): ALDH9A1 CD27 CDC6 CMKLR1 RARG UBE3A
Column: CAS-111-4031-s004.xlsx-Supplementary_Table_2-Unnamed_191
Caption: All data analyzed during this study are included in this published article and its **[Link]**  Table S2  Click here for additional data file

Genes (6): CDC20 DLD GBP5 ID2 NFKBIA VHL
Column: CAS-111-4031-s004.xlsx-Supplementary_Table_2-Unnamed_192
Caption: All data analyzed during this study are included in this published article and its **[Link]**  Table S2  Click here for additional data file

Genes (7): HSPA5 ITGA4 MERTK S100A12 SPOCK2 TMT1B ZBTB16
Column: CAS-111-4031-s004.xlsx-Supplementary_Table_2-Unnamed_193
Caption: All data analyzed during this study are included in this published article and its **[Link]**  Table S2  Click here for additional data file

Genes (7): CD177 GCLC HECTD3 HUWE1 SHC4 SIGLEC10 ST8SIA4
Column: CAS-111-4031-s004.xlsx-Supplementary_Table_2-Unnamed_194
Caption: All data analyzed during this study are included in this published article and its **[Link]**  Table S2  Click here for additional data file

Genes (6): ASB13 FKBP4 IFI30 NCKAP1L PSMD11 XCL1
Column: CAS-111-4031-s004.xlsx-Supplementary_Table_2-Unnamed_195
Caption: All data analyzed during this study are included in this published article and its **[Link]**  Table S2  Click here for additional data file

Genes (6): DEFB1 IKBKB IL2RB PRAMEF22 SOD1 UBA5
Column: CAS-111-4031-s004.xlsx-Supplementary_Table_2-Unnamed_196
Caption: All data analyzed during this study are included in this published article and its **[Link]**  Table S2  Click here for additional data file

Genes (6): HMX2 IKBKG MED24 SPSB1 STING1 VAMP5
Column: CAS-111-4031-s004.xlsx-Supplementary_Table_2-Unnamed_197
Caption: All data analyzed during this study are included in this published article and its **[Link]**  Table S2  Click here for additional data file

Genes (6): AK3 FTMT IL18BP ITCH RNF34 SP100
Column: CAS-111-4031-s004.xlsx-Supplementary_Table_2-Unnamed_198
Caption: All data analyzed during this study are included in this published article and its **[Link]**  Table S2  Click here for additional data file

Genes (5): CUL5 ITGAV PURA XYLT2 ZNFX1
Column: CAS-111-4031-s004.xlsx-Supplementary_Table_2-Unnamed_199
Caption: All data analyzed during this study are included in this published article and its **[Link]**  Table S2  Click here for additional data file

Genes (6): ARID5B ARTN CALR CDK4 H2BC12L ITGB5
Column: CAS-111-4031-s004.xlsx-Supplementary_Table_2-Unnamed_200
Caption: All data analyzed during this study are included in this published article and its **[Link]**  Table S2  Click here for additional data file

Genes (6): APOL6 CDK6 GAN KBTBD13 MNDA PPIA
Column: CAS-111-4031-s004.xlsx-Supplementary_Table_2-Unnamed_201
Caption: All data analyzed during this study are included in this published article and its **[Link]**  Table S2  Click here for additional data file

Genes (6): ADCYAP1 CHST4 HLA-DRB4 KBTBD6 STAT4 TRIM11
Column: CAS-111-4031-s004.xlsx-Supplementary_Table_2-Unnamed_202
Caption: All data analyzed during this study are included in this published article and its **[Link]**  Table S2  Click here for additional data file

Paper: PMC7648030 (part 3 of 3)
